Source: Rummagene, which extracts columns of genes from supplementary tables. Genes are given as human symbols even where the study used another organism, and not in the table's order.

Genes (69): DUSP1 JUN RELB IFI44L DHX58 TENT5A IFIH1 NFKBIA ZNFX1 IRF9 RTP4 DTX3L BST2 HLA-B CXCL10 DUSP5 USP18 ZFP36 EGR1 NOCT APOL6 TRIM21 DDX60 PTGER4 PPP1R15A MX1 IFNB1 HIVEP2 EREG IFI44 CXCL8 PARP12 DUSP8 IFI6 ZC3H12C RND1 IFIT3 FOS IFITM2 RSAD2 SDC4 ICAM1 OAS2 IL23A BIRC3 IFIT5 RIGI STX11 IFIT2 TNFRSF9 HBEGF IRAK2 STAT1 IFI27 LAP3 PARP14 HERC5 PPM1K ISG15 IFNL1 MX2 GBP4 TRIM69 SOCS1 OASL OAS3 PMAIP1 GBP1 IFITM1
Column: mbio.01712-23-s0001.docx-1-Gene_Symbol
Caption: mbio.01712-23-s0001.docxSupplemental tables and figures  Click here for additional data file

Genes (29): OR56B1 HOXD13 HBEGF POR BST2 IL2RA ITGB3 HBG1 CHRNA5 NOS3 DRD4 HADHA TENT5A NCMAP HBD KITLG GALE BAG5 NR0B1 LCN10 STS REN FGG CA2 RND1 CHRNB1 HBG2 TWIST1 WRN
Column: mbio.01712-23-s0001.docx-2-Gene_Symbols
Caption: mbio.01712-23-s0001.docxSupplemental tables and figures  Click here for additional data file

Genes (20): ZNF461 TAAR9 LRRC7 GCSAM VAV2 THOC5 AKAP4 ERVW-1 SLAMF8 SLC39A12 TADA2A IVNS1ABP GNG14 CDCA7L DSEL SERPINB5 RPL22 SAMD13 ZNF235 KLHDC4
Column: mbio.01712-23-s0001.docx-2-Gene_Symbols_1
Caption: mbio.01712-23-s0001.docxSupplemental tables and figures  Click here for additional data file

Genes (16): CALR CXCL10 CXCL8 IFIT2 RTP4 IRF9 IFI27 RACK1 PARP12 RIGI IFI6 OAS2 IFIT3 RPP30 IFITM2 IFIH1
Column: mbio.01712-23-s0001.docx-3-Gene_Target
Caption: mbio.01712-23-s0001.docxSupplemental tables and figures  Click here for additional data file

Paper: PMC10746177
